Paper: PMC10973440
Source: Rummagene, which extracts columns of genes from supplementary tables. Genes are given as human symbols even where the study used another organism, and not in the table's order.

Column: 41598_2024_Article_57736.nxml-Table_1-Genes; 41598_2024_Article_57736.nxml-Table_4-Genes; 41598_2024_Article_57736.nxml-Table_5-Protein_coding_gene
Genes (12): MT-ND6, MT-ND1, MT-CO3, MT-CO1, MT-ND2, MT-ND4, MT-ND3, MT-CO2, MT-CYB, MT-ND4L, MT-ATP6, MT-ND5
